Paper: PMC10272111
Source: Rummagene, which extracts columns of genes from supplementary tables. Genes are given as human symbols even where the study used another organism, and not in the table's order.

Column: 41467_2023_Article_39367.pdf-10-Unnamed_2
Genes (6): ATP5F1E, ATP5MF, ATP5PF, ATP5MC3, ATP8A2, ATP5IF1

Column: 41467_2023_39367_MOESM4_ESM.xlsx-7c_f-names
Genes (416): ATP5MJ, ATP5PF, ICAM2, UQCRH, SON, NDUFA11, MRPL51, IFITM1, ELOC, LMAN1, SH3GLB1, TSPAN13, PSMC1, PSMB9, SRSF5, GSTK1, ATP5MF, HLA-C, TMEM179B, FKBP11, TECR, MGST3, PCBP1, DYNLL1, UBB, NDUFS7, TNFRSF17, FIS1, CYTIP, EEF1B2, EIF3K, CALM1, MESD, SCAND1, MRPS18A, ACP1, RPS27L, PIN4, SP100, LY6E, RPS19BP1, RPS24, MSL3, SRA1, ATP5F1E, EAF2, H1-2, COX6C, PSMA7, SF3B6, SRRM2, SPCS2, TENT5C, U2SURP, RBX1, OSTC, POLR2J, ISCU, MRPS21, PSMA2, GAPDH, LSM10, DNAJC1, ARSA, ICAM3, ATP5PD, NDUFB4, ELOB, PET100, ERGIC2, RSAD2, RPL22L1, UQCC2, PSMB10, NDUFS8, PSMD7, CCDC107, UFD1, POMP, COX4I1, SNF8, PSMD8, DERL1, RBIS, NDUFB1, CIRSR, ATRAID, SSR3, MZT2B, IL6ST, SUB1, EMC7, MRPS34, NDUFB10, TXN, SURF1, ANKRD12, NDUFA6, EMP3, UBE2G1, SRP14, CDKN1A, OST4, CYBA, TMEM147, MRPS31, ATP5MC3, NDUFS5, MDH2, COX7B, SIL1, SELENOS, NDUFS6, SMIM26, RPS27A, PSMB1, COX6B1, COMMD1, ATP5PO, SELENOH, NOP10, PPA1, MRPL54, COX7C, GADD45A, HNRNPDL, AKR1A1, SLC38A2, CIRBP, ZBP1, IER3IP1, GNG5, BLOC1S1, EIF2AK2, KDELR2, UBE2L3, PHPT1, ORMDL2, COX6A1, TOMM6, TMED4, LGALS3, ARF4, ATP5F1B, ZNHIT1, RPS5, MRPL18, XBP1, CD63, PRDX2, LAP3, PARK7, KRTCAP2, SEC11C, SEC61G, PGRMC2, CD164, POU2AF1, RASSF6, NUCB2, H2BC5, NDUFB7, ZNF706, TPST2, NDUFV3, IFNAR2, CYCS, CNPY2, ANTKMT, SSBP1, NDUFB3, SRRM1, SPCS3, NME1, PSMA6, SAR1B, UFM1, ECI1, RPL36AL, CSTB, APOBEC3G, GABARAP, NOL7, ARL1, PRDX1, SRM, CSNK2B, YBX1, SPCS1, IFI27L2, IFI6, ZBTB38, CIMAP1B, NDUFAB1, MRPL40, B2M, NDUFA7, ISG15, ARPC3, TRAPPC5, SEC61B, PSMB4, TMEM219, NDUFA1, ALG5, TP53INP1, COX8A, TMBIM6, PRDX4, NANS, LSM1, SUGT1, IFI30, MRPL41, FDPS, YIF1A, NME2, DYNLT1, TXNDC11, GUK1, IFT25, C18orf32, MS4A1, SNU13, SERF2, COPE, ITM2B, MRPL57, TIMM8B, NDUFA2, NDUFA3, CPNE5, TRAM1, TSLIG1, MRPS24, ERH, TMEM59, CUTA, H2BC11, NDUFB5, HLA-E, BSG, SAP18, RABAC1, ADI1, COX7A2, CD59, HMGN3, GADD45GIP1, ATP5MG, COX17, LIME1, RPS26, MCTS1, UQCRB, ITM2C, AURKAIP1, CD79A, PNRC1, MYDGF, COMMD3, JCHAIN, NDUFB11, HLA-F, LSM2, DNAJC15, TNFSF10, EIF5, RWDD1, BSCL2, GNAS, UQCRQ, CHCHD2, RGCC, ATP5IF1, PSMB5, IGFLR1, ADRM1, CTBS, MRPS18C, SLC25A5, CCND2, UBE2D3, TMEM258, RPL27, DHRS7, TMA7, NAA38, COXFA4, POLR2K, PFDN5, PPP2R5C, PSME2, POP5, CHMP2A, ATOX1, RPL35, CHCHD10, IFI35, EIF4A1, MZB1, DNAJB11, DRAP1, PIGP, IFI27, KDELR1, PRELID1, GPX4, IRF7, ATP5MC1, TMEM50A, BST2, MRPL22, ISG20, FTH1, PSMB8, ARLN, RAN, BLVRB, CHID1, MRPL21, PSMB2, NCF4, GSTP1, LMAN2, ZNF593, XAF1, DERL3, MRPL17, COX5A, MRPL36, SSR4, PLPP5, SEC62, MAP1LC3B, PPIB, SLIRP, UBL5, PSMB6, NDUFB2, UQCR11, SNRPN, HLA-B, COX5B, BBLN, NDUFAF3, RPL35A, ATP5MK, NDUFB8, CD38, IFIT1, PDCD5, MRPL20, NDUFA12, COPZ1, PSMB3, CLPTM1L, NDUFAF8, MIF, H3-3A, RER1, NDUFC1, NDUFV2, KRT10, PRDX5, TYMP, TOP1, TUBA4A, H1-10, PSMA3, DCTN3, RPN2, ATP6V1G1, ATP6V0B, GAS6, NDUFS3, GLRX, FNDC3B, ATP6V0C, NEDD8, MRPL52, HERPUD1, OAS1, MGAT1, DAD1, TMEM208, RNASEK, PSMD6, UBE2L6, TXNDC17, SIVA1, P4HB, NOSIP, SELENOK, RPS19, SELENOM, NDUFC2, ENY2, RNF181, UBC, CISD2, FAM3C, NDUFA13, JTB, PSME1, CALM2, SNRPB2, PSENEN, POLR2L, MSI2, MYL6, ATP5F1D, MT-ND6, REEP5, PPP4C, PSMA4
